Paper: PMC13191234
Gene lists read by software from the paper's tables and supplementary files (Rummagene). Names were converted to human gene symbols, whatever the organism studied; row order is not kept.

Column: mmc1.xlsx-SKH0_vs_SKH2-Gene_name
Genes (1749): A1CF, A2M, AASS, ABCA4, ABCB1, ABCC9, ABCD2, ABCG1, ABHD12, ABHD5, ABI3BP, ABL1, ABLIM1, ABLIM2, ABTB2, ACAD10, ACAP1, ACE, ACKR2, ACOT7, ACOT8, ACOX2, ACSL6, ACTA1, ACTA2, ACVR1C, ACY1, ADA, ADAM12, ADAM19, ADAM22, ADAM32, ADAM33, ADAM9, ADAMTS12, ADAMTS13, ADAMTS18, ADAMTS2, ADAMTS7, ADAMTS8, ADAMTSL3, ADAP1, ADAT1, ADCY1, ADCY7, ADCYAP1, ADCYAP1R1, ADD3, ADGB, ADGRB3, ADGRD1, ADGRF4, ADGRL3, ADH1A, ADK, ADM, ADRA1A, ADRA1B, ADRA1D, ADRA2A, ADTRP, AEN, AFAP1, AFF2, AFF3, AGBL3, AGBL4, AGMO, AGO2, AGPAT1, AGRP, AGTR2, AHI1, AHNAK, AHNAK2, AIPL1, AIRIM, AJAP1, AK5, AK8, AKAP12, AKAP13, AKAP5, AKAP7, AKAP8, AKIP1, AKNAD1, AKT3, ALDH1A3, ALDH1L2, ALDH6A1, ALPI, ALPK2, AMH, AMT, AMZ1, ANGPT1, ANGPTL4, ANGPTL5, ANKRD22, ANKRD24, ANKRD50, ANKRD6, ANKRD66, ANO6, ANO9, ANTXR1, ANTXR2, ANXA8, APC2, APEH, APOD, AQP11, AQP2, AQP3, AQP9, AREG, ARF5, ARHGAP11A, ARHGAP27, ARHGAP28, ARHGAP32, ARHGAP36, ARHGAP40, ARHGAP5, ARHGEF10, ARHGEF17, ARHGEF33, ARHGEF5, ARIH1, ARL3, ARL9, ARMH4, ARPC5L, ARSB, ARSD, ART1, ART4, ART5, ASAP1, ASCL2, ASIC1, ASIC2, ASIP, ASPA, ASPN, ASTE1, ASTN1, ATCAY, ATOH7, ATP10B, ATP10D, ATP13A2, ATP1A2, ATP6V1A, ATP8A2, ATP8B1, ATRIP, ATRNL1, ATRX, ATXN1, AXDND1, B3GAT1, B3GAT2, B4GALT6, BACH1, BANP, BBS12, BCAT1, BCL11A, BCL11B, BCL6, BGLAP, BICC1, BIRC6, BLM, BMF, BMP4, BMP8B, BMPR1B, BNC1, BNIP3, BSN, BSPRY, BTBD8, BUB1B, C19orf25, C1GALT1, C1QL2, C1QTNF2, C1QTNF4, C1QTNF7, C1R, C1S, C1orf116, C1orf167, C1orf35, C2orf66, C4orf17, C6, C6orf132, C6orf89, C8orf48, C8orf82, CA10, CA12, CABP4, CACNA1D, CACNA1F, CACNA1G, CACNB2, CACNB4, CACNG2, CALD1, CALHM5, CAMK2N1, CAMKV, CAP2, CAPN14, CAPN2, CAPN9, CAPSL, CARD10, CARMIL2, CARTPT, CASP8, CAT, CAV1, CAVIN2, CBFB, CBLN2, CBX5, CBX7, CCBE1, CCDC125, CCDC14, CCDC157, CCDC17, CCDC170, CCDC50, CCDC80, CCDC81, CCDC83, CCN1, CCN2, CCN3, CCNA2, CCNB2, CCNB3, CCNE2, CCNO, CCPG1, CD109, CD163, CD226, CD247, CD274, CD28, CD36, CD44, CD83, CD86, CD9, CD99, CDC25A, CDC42BPA, CDC45, CDC7, CDCA7, CDCA8, CDH1, CDH11, CDH13, CDH17, CDH18, CDH19, CDH2, CDH4, CDH6, CDH7, CDHR1, CDHR2, CDHR3, CDK1, CDK14, CDK5R1, CDK6, CDKN1B, CDKN2C, CDON, CELF2, CELF5, CEMIP2, CENPC, CENPE, CENPH, CENPK, CENPL, CENPN, CENPO, CENPQ, CEP135, CEP170, CEP55, CERCAM, CERS4, CFAP44, CFAP45, CFAP52, CFAP57, CFAP69, CFC1, CFH, CFLAR, CGN, CHAC1, CHAF1B, CHCHD10, CHEK1, CHEK2, CHIC2, CHPT1, CHRDL1, CHRNA4, CHRNA7, CHRNB3, CHST3, CHST8, CHST9, CHSY3, CIDEC, CILP2, CIMAP1A, CKS2, CLCC1, CLDN10, CLDN2, CLDN34, CLDN4, CLEC17A, CLEC2D, CLIC3, CLK1, CLSPN, CMKLR2, CMTR1, CNTF, CNTFR, CNTN1, CNTN2, CNTN4, CNTNAP1, CNTNAP2, COL10A1, COL11A1, COL12A1, COL13A1, COL14A1, COL15A1, COL19A1, COL1A1, COL1A2, COL20A1, COL28A1, COL3A1, COL4A1, COL4A2, COL4A4, COL4A5, COL5A1, COL5A2, COL6A1, COL6A2, COL6A3, COL7A1, COL8A1, COLEC12, COLGALT1, COMP, COQ10B, COQ8A, CORO2B, CPA1, CPB1, CPM, CPNE3, CPNE9, CPQ, CRABP2, CRACD, CREB1, CREB3L2, CREB5, CRH, CRHBP, CRISPLD1, CRY2, CRYBB3, CRYBG1, CRYBG3, CSPG4, CSRNP2, CSRNP3, CSTA, CTSL, CUTC, CWH43, CXCL12, CXCR1, CXCR4, CYB5R2, CYGB, CYP1B1, CYP21A2, CYP26A1, CYP26C1, CYP27C1, CYP2J2, CYP2W1, CYP3A7, CYP4F22, CYP51A1, CYP7B1, DAB2, DAB2IP, DACT1, DAXX, DBF4, DBX2, DCBLD1, DCBLD2, DCLK2, DCN, DCP2, DCT, DENND2D, DEPDC1, DEPDC1B, DEPDC7, DGKE, DGKH, DHRS11, DHX29, DHX9, DIAPH2, DISP2, DIXDC1, DKK3, DLAT, DLC1, DLEC1, DLK2, DLX5, DMBT1, DMTN, DNAH1, DNAH17, DNAH9, DNAI7, DNAJA1, DNAJB4, DNTT, DOC2B, DOCK11, DOK3, DOK6, DPEP1, DPP10, DPP4, DPP6, DPT, DRC3, DRP2, DSCC1, DSE, DSEL, DTL, DTYMK, DUSP3, DUSP5, DUSP8, DUT, DYNC1H1, DYNLL1, DYRK3, E2F1, E2F2, E2F8, ECD, ECM2, EDARADD, EDEM2, EDIL3, EDN3, EFCAB3, EFCC1, EFEMP1, EFHC2, EFNA2, EGF, EGFLAM, ELAPOR1, ELOVL1, ELOVL6, EMILIN2, EML5, EML6, EMP1, ENPP1, ENPP2, ENPP3, ENTPD2, ENTPD8, ENTREP2, EPB41L2, EPCAM, EPGN, EPHA3, EPHA8, EPHB1, EPHB2, EPHX3, ERBB4, ERI2, ESPL1, ESR1, ESR2, ESRP1, ESRP2, ESYT3, ETFDH, EVPL, EXOC3L2, EXOC3L4, EZH2, F13A1, F2, F2RL3, FA2H, FADS1, FAIM2, FAM117A, FAM124A, FAM149A, FAM151B, FAM180A, FAM184A, FAM185A, FAM193B, FAM20C, FAM222A, FAM81B, FANCB, FANCE, FANCF, FANCG, FANCI, FANCL, FAP, FAT1, FBLN2, FBLN5, FBN1, FBN2, FBP1, FBXL22, FBXO2, FBXO30, FBXO32, FBXO5, FCGBP, FCHO1, FEM1A, FEM1C, FEN1, FER, FER1L6, FERMT2, FERMT3, FEZF2, FGF10, FGF16, FGF20, FGFR1, FGFR3, FGFRL1, FHL3, FHOD3, FIGN, FILIP1, FIRRM, FLT4, FLVCR1, FN1, FNBP4, FNDC1, FNDC3B, FOXE1, FOXL3, FOXO4, FOXP2, FREM2, FRMD3, FRMD4A, FRMD5, FRMD6, FRMD7, FRMPD4, FSBP, FSTL1, FSTL3, FXYD6, FYCO1, FZD1, FZD4, G2E3, G6PD, GAB2, GABARAPL1, GABBR2, GABRD, GABRG2, GABRG3, GAL3ST1, GALNT15, GALNT16, GALNT17, GALNT3, GALNT5, GAS1, GAS6, GATA3, GBA1, GBP2, GCGR, GCK, GCNT1, GCNT7, GDPD5, GFRA1, GFRA2, GFRA4, GGH, GGT1, GHR, GHSR, GIMAP7, GIMAP8, GJA3, GJB6, GJC1, GJD2, GLB1L2, GLG1, GLI1, GLI3, GLIS2, GLYATL3, GM2A, GMNN, GNA12, GNAT3, GNAZ, GOLGA3, GOLGB1, GOLM1, GOLPH3L, GPATCH2L, GPC4, GPC5, GPC6, GPD1L, GPR12, GPR160, GPR17, GPR22, GPR26, GPR83, GPR85, GPRC5B, GPRC5C, GRB7, GREB1, GRHL1, GRHL2, GRIA2, GRID2IP, GRIK4, GRK5, GRM2, GRM4, GRM8, GRP, GRPEL2, GSN, GSTO1, GSTT1, GTF2H3, GTF2H4, GTF2IRD1, GTF3C3, GUCA1A, GUCY1A1, GUCY1A2, GULP1, GXYLT2, GYPC, H1-8, HACD1, HAPLN3, HAS2, HASPIN, HAUS1, HDC, HEATR5A, HEBP1, HECTD4, HECW2, HELT, HERC1, HES1, HES2, HGF, HHIP, HHLA2, HIC1, HIVEP2, HIVEP3, HK2, HMBOX1, HMCN1, HMGB2, HMGCS2, HMGN1, HMMR, HMX3, HNF4G, HNRNPH3, HOMER2, HORMAD1, HOXA1, HOXA4, HR, HRH3, HS6ST3, HSD11B1, HSPA12A, HSPB7, HTR1A, HTRA1, HUNK, ICOSLG, IFITM5, IGDCC3, IGF1, IGFBP5, IGFBP7, IGSF10, IGSF3, IHH, IKBKE, IKZF2, IKZF5, IL10RA, IL12RB1, IL17RE, IL18RAP, IL1RAPL1, IL20RA, IL20RB, IL33R, IL34, IL5RA, IL6ST, IL7, ILDR2, ILF2, INA, INCENP, INHBC, INSIG2, IQCM, IQGAP1, IQGAP3, IQSEC3, IRF6, IRX4, IRX6, ITGA1, ITGA8, ITGAV, ITGB1, ITGBL1, ITIH2, IVNS1ABP, JAM3, JDP2, JPH1, JPH2, JUND, KANSL2, KAT2B, KAT8, KBTBD13, KCNA2, KCNA5, KCNAB1, KCNB2, KCNC4, KCND3, KCNE2, KCNE4, KCNH4, KCNH7, KCNJ10, KCNJ12, KCNJ8, KCNK17, KCNK2, KCNK3, KCNMB4, KCNN3, KCNS3, KCTD12, KCTD21, KCTD8, KIAA0232, KIAA0753, KIAA1549L, KIAA1958, KIF18A, KIF18B, KIF1B, KIF21B, KIF23, KIF24, KIF25, KIF4A, KIRREL1, KIT, KL, KLF15, KLF5, KMT2C, KNDC1, KNG1, KNSTRN, KPNA2, KRAS, KRIT1, KRT20, KSR2, KYAT1, L3MBTL3, LAMA1, LAMA4, LAMB1, LATS2, LCP2, LCT, LEFTY2, LETM1, LIF, LIFR, LIMK2, LIMS1, LIN37, LINGO1, LIPH, LIPT2, LMNB1, LNP1, LNX2, LOC102724560, LOX, LOXHD1, LOXL2, LOXL4, LPIN1, LPP, LPXN, LRAT, LRIT1, LRP1, LRP11, LRP1B, LRP2, LRP6, LRRC1, LRRC17, LRRC32, LRRC4C, LRRC51, LRRC71, LRRC72, LRRC73, LRRC8A, LRRIQ4, LRRK2, LRRN3, LRRN4, LRTOMT, LSM8, LTB4R, LTBP1, LTBP2, LUM, LVRN, LY6E, LY86, LYPD1, MACC1, MACF1, MACIR, MAD2L1, MAF1, MALRD1, MAMDC2, MAML2, MAN1B1, MAOB, MAP1B, MAP3K12, MAP3K13, MAP3K21, MAP3K3, MAP4K1, MAP6D1, MAP7, MAPK9, MARVELD1, MAS1, MASP2, MAST1, MATN1, MATN2, MATN4, MBOAT1, MBP, MC1R, MCFD2, MCM10, MCM5, MCOLN3, MCPH1, MCU, MDFIC, MDH1B, MED13L, MEGF10, MEOX1, MEP1B, MEST, MET, METAP1D, METTL25B, METTL8, MFAP3, MFAP4, MFSD2A, MGAT3, MGAT4C, MGLL, MGME1, MGP, MICAL1, MIF, MINAR1, MIS12, MIS18A, MIS18BP1, MISP, MKX, MLIP, MLXIP, MMD2, MMP1, MMP17, MMP2, MOCS2, MOGAT2, MPDZ, MPO, MPP4, MPZ, MPZL3, MRC1, MRC2, MRPS21, MRPS6, MST1R, MTBP, MTCL3, MTG2, MUC17, MUC4, MUC5B, MUTYH, MVB12A, MXD3, MXRA5, MXRA8, MYC, MYCBPAP, MYCL, MYH11, MYH13, MYLK4, MYO16, MYO1A, MYO1D, MYOCD, MYORG, MYRF, MYT1, NALCN, NBAS, NBEA, NBEAL1, NCAPD2, NCAPD3, NCEH1, NCR2, NDC80, NDP, NECTIN1, NEDD8, NEFL, NEGR1, NEIL2, NEK2, NEK3, NETO1, NEU3, NEXMIF, NFASC, NFATC1, NFILZ, NGB, NGEF, NGFR, NHEJ1, NHS, NIBAN1, NICN1, NID1, NID2, NINL, NLGN1, NOS1, NOTCH2, NOX1, NOX4, NPR1, NPS, NPY, NPY4R2, NPY5R, NR0B2, NR3C1, NR4A2, NSUN3, NT5E, NTN1, NTN3, NTN4, NTRK2, NUAK2, NUDT2, NUP210, NXPH3, NYAP2, OBSCN, OC90, OCA2, ODAD2, OGFOD1, OGG1, OGN, OLFM1, OLFML2B, OMD, OPRD1, OPRL1, OR14J1, OR51E2, OTOA, P2RX5, P2RY1, P4HA2, PAFAH2, PALS2, PANX3, PAOX, PAPPA2, PAQR3, PAQR8, PAQR9, PARD3B, PARP10, PARPBP, PARVA, PAX3, PBRM1, PCDH10, PCDH11X, PCDH18, PCDH19, PCDH7, PCDHB15, PCDHGB6, PCLAF, PCMTD1, PCMTD2, PCNX2, PCOLCE2, PCSK1, PCSK4, PCSK5, PCSK9, PCYOX1L, PDE3A, PDE5A, PDGFD, PDGFRA, PDGFRB, PDIA2, PDIA5, PDLIM3, PDPN, PDZD2, PDZD7, PDZK1IP1, PEAK1, PER2, PEX11A, PEX16, PFN4, PGAM5, PGAP4, PGBD5, PGBDF, PGCKA1, PHF19, PHOSPHO1, PHOX2B, PHYHD1, PIK3CA, PIP4P2, PIPOX, PKD1, PKD2, PKDREJ, PKHD1, PLA2G10, PLA2G3, PLA2G4E, PLA2G4F, PLA2R1, PLAG1, PLAT, PLAU, PLEKHO2, PLIN3, PLK1, PLK4, PLOD2, PLP1, PLPP1, PLPPR4, PLTP, PLXDC1, PLXDC2, PLXNA4, PMP2, PMP22, PMVK, PNOC, PNPLA4, POC1A, PODN, POFUT2, POFUT4, POLD2, POLE, POLR2I, POMK, POP1, POP5, POPDC3, POSTN, POU2AF1, POU2F1, PPEF2, PPFIA4, PPFIBP2, PPIC, PPM1H, PPM1L, PPP1R12A, PRDM11, PRDM16, PRELP, PRICKLE2, PRKAR2B, PRKD3, PRKG1, PRLHR, PROC, PROM2, PROS1, PROX1, PRPH, PRR16, PRRG4, PRRT1B, PRRX2, PRSS23, PRSS35, PRTG, PSAP, PSD3, PSMG3, PSRC1, PTGER2, PTGER3, PTGES, PTGFR, PTGS1, PTGS2, PTH1R, PTHLH, PTK2B, PTK7, PTPN13, PTPN5, PTPRF, PTPRM, PTPRN2, PTTG1, PYGB, PYROXD2, QKI, QPCT, QSOX2, R3HDML, RAB11FIP2, RAB24, RAB25, RAB30, RAB32, RAB34, RAB36, RAB37, RAB39B, RAB3C, RAB3IP, RAC2, RACGAP1, RAD18, RAD51, RAD52, RAD54L, RAD9A, RALGDS, RAP1GAP2, RASAL1, RASD2, RASL12, RASSF6, RBBP8, RBBP8NL, RBM20, RBM8A, RBP4, RBPMS2, RCC1, RDM1, RECK, RECQL4, REELD1, REEP3, RELN, RELT, REN, REPS2, RERG, RET, RETREG1, RFWD3, RFX5, RGMB, RGPD1, RGPD3, RGPD4, RGPD8, RGS12, RGS16, RGS4, RGS9, RHAG, RHNO1, RHO, RHOBTB2, RHOC, RHOU, RHOV, RILPL1, RIMS1, RIMS4, RIOX1, RIPOR2, RLN3, RNF157, RNF212B, RNF223, RNF43, RNLS, ROBO4, ROCK2, RORC, RRAD, RRAGD, RRP9, RSKR, RSPH4A, RSPO1, RSRP1, RTKN2, RTN4IP1, RUNDC3A, RUNX1, RUNX1T1, RUNX2, RUNX3, RXFP1, S100A11, S100A13, S1PR3, SACK1C, SACK1G, SACS, SAG, SAMD13, SAMD4A, SANBR, SAR1B, SAT2, SAXO1, SBF2, SCAMP2, SCARF1, SCG5, SCIN, SCN1B, SCN4B, SCNN1B, SCNN1G, SCRG1, SCUBE3, SDC2, SDHC, SDR16C5, SDR42E2, SEC16B, SELENBP1, SELENOH, SELENOI, SEMA3A, SEMA3C, SEMA3D, SEMA4B, SEMA4D, SEMA5B, SEPTIN12, SERINC1, SERINC3, SERPINA1, SERPINA3, SERPINF1, SETD4, SEZ6, SFN, SFR1, SFRP5, SFXN5, SGCD, SGCE, SGCG, SGIP1, SGMS1, SGMS2, SH2D2A, SH2D4A, SH3PXD2B, SH3RF2, SH3RF3, SH3YL1, SHCBP1, SHISA2, SHOC1, SIAH3, SIGIRR, SIM1, SINHCAF, SIRPA, SKI, SKIL, SLAMF8, SLC13A1, SLC15A2, SLC16A10, SLC16A3, SLC16A7, SLC16A9, SLC17A6, SLC17A8, SLC18A2, SLC19A2, SLC1A2, SLC22A3, SLC22A4, SLC23A1, SLC23A3, SLC2A11, SLC2A9, SLC34A2, SLC35D3, SLC35F1, SLC35F2, SLC38A10, SLC38A3, SLC38A4, SLC44A1, SLC4A10, SLC4A5, SLC5A7, SLC5A9, SLC6A12, SLC7A1, SLC8A1, SLC9A1, SLC9A2, SLC9A7, SLCO5A1, SLIT2, SLITRK2, SLITRK4, SLX4IP, SMAD9, SMAGP, SMARCAD1, SMC2, SMC4, SMIM14, SMIM33, SMKR1, SMOC2, SMURF2, SNCA, SNCG, SNPH, SNRPD1, SNRPF, SNRPG, SNTG1, SOCS5, SOD3, SORCS2, SOSTDC1, SOWAHC, SOX14, SOX5, SOX6, SPARC, SPARCL1, SPATA17, SPC25, SPDL1, SPECC1, SPECC1L, SPINK5, SPIRE1, SPON1, SPRED2, SPRY1, SPRY4, SPTBN1, SPTBN2, SPTBN5, SRCIN1, SRD5A2, SRSF7, SSPN, SSTR2, ST6GALNAC3, ST8SIA1, ST8SIA2, ST8SIA5, STAB2, STAR, STARD13, STARD5, STARD8, STARD9, STIL, STK31, STMN1, STMN3, STON1, STOX1, STRA6, STRA8, STS, STX3, SUCNR1, SULF1, SULF2, SUN3, SURF4, SUSD5, SVIL, SVOP, SYCP2, SYNE2, SYNE3, SYNM, SYT15, SYT9, SYTL1, SYTL4, SYTL5, TADA2B, TAFA2, TAL1, TAPBP, TBC1D2B, TBC1D9, TBXA2R, TBXT, TCIRG1, TCP11L2, TCTN2, TDRD1, TDRD5, TECRL, TEKT3, TEN1, TENM3, TENT5A, TENT5C, TESK2, TEX2, TEX47, TFAP2A, TFAP2B, TFAP2C, TFPI2, TGFBI, TGFBR1, TGFBR2, TGFBR3, TGM2, TGM5, TGM6, THAP9, THBS1, THBS2, THSD1, THSD7B, THY1, TIAM1, TIFA, TIMELESS, TIMP3, TINCR, TIPE1, TJP3, TKFC, TLCD5, TLE2, TLN1, TLN2, TLR2, TLR3, TLR5, TMEFF2, TMEM100, TMEM119, TMEM127, TMEM130, TMEM132C, TMEM139, TMEM150C, TMEM174, TMEM181, TMEM184A, TMEM200A, TMEM218, TMEM263, TMEM268, TMEM68, TMEM74B, TMEM86A, TMEM9, TMPRSS13, TMT1A, TNFAIP1, TNFAIP6, TNFRSF10B, TNFRSF13B, TNRC6B, TNS4, TOM1L2, TOR1B, TOX, TP53I11, TP53INP2, TP53TG5, TP73, TRANK1, TRAPPC9, TRH, TRHR, TRIB1, TRIM14, TRIM25, TRIM66, TRIO, TRIP13, TRPC4, TRPC5, TRPC6, TRPM2, TRPM5, TRPM6, TRPS1, TRPV5, TSEN15, TSHB, TSKU, TSLIG1, TSPAN15, TSPAN18, TSPAN2, TSPAN7, TSPEAR, TSPO, TSPOAP1, TTBK2, TTC28, TTK, TUBA1C, TUBB, TUBB4B, TUBD1, TUSC3, TYMS, UBAP1L, UBE2H, UBE2QL1, UBE2T, UBTD1, UBXN10, UCKL1, UGT2A2, UGT8, UNC119, UNC5C, UNG, USP28, USP53, UST, UTRN, VARS2, VASN, VAV3, VCAN, VDR, VEPH1, VIL1, VIPR1, VKORC1L1, VPS13A, VPS13B, VPS13D, VPS9D1, VSTM2L, VSTM4, VWA3A, VWA5B1, VWA8, VWC2L, WASF3, WDFY3, WDPCP, WDR31, WDR76, WFIKKN1, WFIKKN2, WNT2B, WNT3A, WNT7A, WNT7B, WNT9A, WSCD2, WWOX, XDH, XG, XKR4, XPNPEP2, XYLT1, YBEY, YEATS4, ZBTB21, ZBTB37, ZBTB39, ZBTB7B, ZC3H11A, ZC3H12D, ZCCHC14, ZCCHC24, ZDHHC8, ZEB1, ZEB2, ZFAND5, ZFHX3, ZFHX4, ZFYVE26, ZFYVE28, ZIC2, ZMIZ1, ZMYM3, ZMYND19, ZNF362, ZNF407, ZNF469, ZNF488, ZNF536, ZNF608, ZNF646, ZNF692, ZNF704, ZNF750, ZNF804A, ZNF821, ZNFX1, ZP2, ZPLD1

Column: mmc1.xlsx-SKH0_vs_SKH2-KO_gene
Genes (1006): A1CF, A2M, AAAS, AASS, ABCA13, ABCA4, ABCC10, ABCG1, ABHD12, ABHD2, ABHD8, ABI3BP, ABL1, ABLIM1, ABTB2, ACAD10, ACOT7, ACOX2, ACTA1, ACTA2, ACY1, ADAM11, ADAM12, ADAM19, ADAM22, ADAM32, ADAM9, ADAMTS12, ADAMTS13, ADAMTS15, ADAMTS18, ADAMTS2, ADAMTS20, ADAMTS7, ADAMTS8, ADCY1, ADCY7, ADCY8, ADM, ADRA1A, ADRA1B, ADRA1D, ADRA2A, AEBP1, AFAP1, AFF2, AFF3, AGMO, AGR2, AGRP, AGTR2, AHI1, AHNAK, AHR, AJAP1, AKAP12, AKAP13, AKAP5, AKAP7, AKAP8, AKT1, ALOXE3, ALX3, AMH, ANGPT1, ANGPTL5, ANKK1, ANKRD50, ANKRD6, ANKS1A, ANXA1, ANXA8, AOAH, APC, APEH, APLP2, APOD, AQP11, AQP2, AQP3, AQP9, AREG, ARF5, ARHGAP32, ARHGAP5, ARHGAP6, ARHGEF10, ARHGEF17, ARHGEF37, ARHGEF39, ARHGEF5, ARIH1, ARL3, ARL9, ARMC3, ARPC5, ARSB, ART5, ASIP, ASPN, ASTN1, ATCAY, ATP12A, ATP13A2, ATRIP, ATRN, ATRX, AVPR2, B3GAT1, B3GAT2, B4GALT6, BAIAP2L2, BBS2, BCL11A, BCL11B, BCL3, BCL6, BGLAP, BIN2, BLOC1S3, BMF, BMP4, BMP7, BMP8B, BNC1, BNIP3, BTBD17, BTBD8, C1GALT1, C1QTNF2, C1QTNF4, C1QTNF5, C1QTNF7, C1R, C1S, C3, C6, CACNA2D3, CACNA2D4, CACNB2, CACNB4, CALD1, CAMK2B, CAMKV, CAPN14, CAPN2, CAPN5, CAPN6, CAPN7, CAPN9, CAPS, CARD10, CASP10, CASP8, CASTOR2, CAV1, CBS, CBX6, CCBE1, CCDC14, CCDC15, CCDC77, CCNA2, CCNB2, CCNB3, CCNE1, CD109, CD14, CD163, CD24, CD28, CD34, CD36, CD44, CD5, CD83, CD86, CDC25A, CDC45, CDC7, CDCA8, CDH11, CDH13, CDH17, CDH18, CDH19, CDH22, CDH3, CDH4, CDH6, CDH7, CDK5R1, CDK6, CDT1, CELSR1, CELSR3, CENPC, CENPE, CENPH, CENPK, CENPL, CENPN, CENPO, CENPQ, CEP170, CEP55, CFAP69, CGN, CHAF1B, CHCHD10, CHEK1, CHEK2, CHRDL1, CHRNA4, CHRNA7, CHRNB3, CHST3, CHST8, CHST9, CHSY1, CILP, CKAP2, CKS1B, CLCC1, CLEC2D, CLIC3, CLIC5, CMKLR2, CNGA2, CNGA3, CNTF, CNTFR, CNTN1, CNTN2, CNTN4, CNTNAP1, CNTNAP2, COLEC12, COMT, CORT, CPA1, CPAP, CPB1, CPM, CPQ, CRABP2, CREB1, CREB3, CRH, CSPG4, CTBS, CTSL, CXCL12, CXXC4, CYGB, CYP11A1, CYP27C1, CYP2W1, CYP4F22, CYP51A1, DAB2, DAXX, DCK, DCN, DCP2, DCT, DCX, DDX3X, DHDH, DHRS11, DHX29, DIAPH2, DIRAS2, DISP2, DLG2, DLX3, DLX5, DMBT1, DMD, DNAAF19, DNAI7, DNAJA1, DNAJB4, DNAJB5, DNER, DNMBP, DNTT, DOC2B, DOCK2, DOK3, DPP10, DPP6, DRC4, DRD3, DSE, DSG4, E2F1, E2F2, ECM2, EDARADD, EDEM2, EDIL3, EDN3, EGF, EHD4, ELOVL1, ELOVL6, EMID1, EMILIN1, EML5, EML6, ENPP2, ENTPD2, EPGN, EPHX4, EPPIN, ERI2, ETFDH, EVPL, EXT1, EZH2, F13A1, F2, FAAH, FAAP24, FABP2, FADS1, FAM20C, FANCB, FANCE, FANCF, FANCG, FANCI, FAP, FBLN5, FBN1, FBXL22, FBXO30, FCSK, FER1L6, FHL3, FKRP, FLNA, FMNL1, FN1, FNBP4, FNDC1, FNDC3A, FNDC7, FOLR1, FOXO4, FOXO6, FOXRED1, FPGS, FRAT2, FRMD1, FRMD4A, FRMD7, FRMPD4, FSTL1, FSTL3, FYCO1, FZD3, G6PC1, GAB2, GABPB1, GABRD, GAK, GAL3ST1, GAPDHS, GAS1, GAS6, GAS7, GATA3, GCC2, GCG, GCGR, GCK, GCNT1, GDF15, GEM, GGH, GHR, GHSR, GIP, GLI1, GLI3, GLIPR1, GLIS2, GLYATL3, GM2A, GMNN, GNA12, GNAL, GNAT3, GNAZ, GOLGB1, GPATCH2, GPC4, GPC5, GPC6, GPD1, GPR12, GPR153, GPR157, GPR160, GPR17, GPR22, GPR26, GPRC5B, GPRC5C, GRB7, GRIA2, GRID1, GRID2, GRIK4, GRIN2A, GRIP1, GRM1, GRM2, GRM4, GRM7, GRM8, GRP, GSN, GUCA1A, GZF1, GZMM, HAAO, HAPLN3, HASPIN, HAUS1, HAUS4, HCK, HDDC3, HECTD4, HECW2, HELZ2, HEPACAM, HERC1, HES1, HGF, HHEX, HHIP, HIP1, HMBOX1, HMGB2, HMGCS1, HMGN1, HOGA1, HOMER1, HR, HRH2, HRH3, HS6ST3, HSD11B1, HSD11B2, HSPB7, HTRA3, HUNK, HYLS1, IDUA, IGF1, IGFBP5, IGFBP7, IHH, IL17RE, IL20RA, IL20RB, IL34, IL7, ILF2, INCENP, INF2, INHBC, INSL5, IQGAP1, IRF6, ITGA8, JAKMIP3, JAM3, JDP2, JMY, KANK1, KANSL2, KBTBD13, KCNAB1, KCNE2, KCNE4, KCNMB4, KCTD21, KDF1, KIAA0753, KIF15, KIF23, KIF25, KIF4A, KIFC1, KL, KLF15, KLF5, KMT2C, KRIT1, KRT1, KRT2, KSR2, L3MBTL1, LAMA4, LAMB1, LARP6, LCT, LGALS1, LIF, LIG1, LIMK2, LIN37, LMNB1, LMX1A, LNPEP, LOX, LOXHD1, LOXL1, LPP, LPXN, LRAT, LRP1B, LRP2, LRRC17, LRRC8A, LRRK2, LRRN4, LSM8, LTB4R, LTBP1, LUC7L2, LUM, LVRN, MACC1, MADCAM1, MAP9, MAPK8, MARCO, MASP2, MBNL1, MBP, MC1R, MCFD2, MCM10, MCM2, MCPH1, MDFIC, MDK, MED13, MEF2D, MEP1B, METTL8, MFAP3, MFAP4, MFSD2A, MGAT3, MGAT4C, MGLL, MGP, MICAL1, MIF, MINAR1, MIS12, MKX, MLX, MMD, MMP16, MMP17, MMP2, MOG, MPND, MPO, MPP4, MPV17, MPZ, MUC2, MUC4, MXRA5, MXRA8, MYC, MYLK, MYO16, MYOCD, MYORG, MYRF, MYT1, NALCN, NASP, NBAS, NBEA, NCAPD3, NECTIN4, NEGR1, NEIL2, NEK2, NEK3, NF2, NFASC, NFKBID, NGB, NHS, NICN1, NID1, NKX6-1, NOBOX, NOP56, NOS1, NOTCH2, NOTUM, NOXA1, NPC1L1, NPM2, NPY, NPY4R, NPY5R, NRG2, NRP2, NSUN3, NTN1, NTN4, NXPH3, OCA2, ODAD2, ODAD4, OGG1, OGN, OMD, OPN5, OPRD1, OPRL1, OTOA, OTOF, OTX1, P2RX3, P2RX5, P2RY1, P2RY2, P4HA1, PAK1, PALM2AKAP2, PAOX, PAPPA2, PAPSS1, PCOLCE, PCSK1, PCSK4, PCSK5, PCSK9, PCYT1A, PDE2A, PDE3A, PDE5A, PDE7A, PDIA2, PDIA5, PDPN, PDPR, PDZD2, PDZD7, PER2, PEX11A, PEX16, PGAM5, PGAP1, PGLYRP1, PGM5, PHEX, PHOSPHO1, PIPOX, PITX1, PITX2, PKD1, PKD2, PKDREJ, PKHD1, PLAG1, PLAT, PLAU, PLD5, PLEC, PLEK, PLEKHG5, PLIN3, PLK1, PLK4, PLOD2, PLP1, PLTP, PMP2, PMP22, PMVK, PNPLA4, PODN, POFUT4, POLD2, POLE, POMK, POP1, POP5, POSTN, PPP1R3A, PRDM11, PRDM16, PRDM6, PRDM8, PRELP, PRG4, PRKD1, PRKG1, PROC, PROM2, PROS1, PROX1, PRPH, PRSS23, PSD, PSRC1, PSTK, PTGER2, PTGER3, PTGES, PTGFR, PTH1R, PTPN20, PTPN5, PTPRM, PTPRN, PTTG1, QDPR, QPCT, QRICH2, RAB15, RAB17, RAB18, RAB24, RAB25, RAB30, RAB32, RAB36, RAB37, RAB39B, RAB3C, RAC2, RAD18, RAD51, RAD52, RAD54B, RAD9A, RALGDS, RAP1GAP2, RASAL1, RASAL3, RASD2, RASSF1, RASSF6, RBM20, RBM46, RBP4, RBPMS, RCC1, RCN1, RECQL4, RELN, REN, RERG, RET, RFWD3, RFX5, RGMB, RGS9, RHOC, RILPL1, RIPK4, RNF157, RNF182, RNF43, RNLS, ROBO3, ROBO4, ROCK2, RPF1, RPP40, RRS1, RSKR, RSPO1, RSPO2, RTEL1, RTKN, RTN4IP1, RUSC2, SACK1H, SACS, SAG, SCAMP1, SCARF1, SCN1B, SCN2A, SCN2B, SCN4B, SDR16C5, SELENBP1, SELENOI, SEMA3B, SERINC2, SESN2, SETBP1, SEZ6, SFI1, SFN, SFXN2, SFXN5, SGCB, SGCD, SGCG, SGIP1, SH2D3C, SH2D4A, SH3YL1, SHOX, SHPK, SIAH3, SIGIRR, SIM2, SIPA1, SKIL, SLBP, SLC16A10, SLC16A13, SLC16A3, SLC16A6, SLC16A8, SLC16A9, SLC35A2, SLC38A10, SLC6A14, SLIT2, SLIT3, SMARCAD1, SMC2, SMC4, SNAPC3, SNCA, SNCG, SOCS5, SOD3, SP6, SPARC, SPATA2, SPECC1, SPG21, SPINK4, SPON1, SPRY1, SPRY4, SPTB, SRD5A2, SSPN, SSTR2, ST3GAL2, ST8SIA1, ST8SIA2, ST8SIA5, STAR, STARD9, STIL, STMN1, STRA6, STS, STX11, STX4, SUN3, SUSD5, SV2A, SVIL, SYCP1, SYCP2, SYNE2, SYNE3, SYNM, SYNPO2, SYT15, SYT17, SYT8, SYT9, TADA2B, TAF10, TAPBP, TBC1D2B, TBKBP1, TBR1, TBXA2R, TCTN2, TDRD5, TECRL, TECTA, TEKT3, TEN1, TESK2, TEX12, TFAP2C, TFAP2E, TFCP2, TFPI2, TGFBR2, TGFBR3, TGM2, TGM5, TGM6, THAP9, THBS1, THSD1, TIAM1, TIFA, TIMELESS, TIMP3, TLR5, TLR7, TMEFF2, TMEM127, TMEM150A, TMPRSS11E, TMPRSS9, TNS1, TP53INP2, TP63, TP73, TPRN, TPX2, TRAF4, TRH, TRHR, TRIM14, TRIM66, TRIO, TRIP13, TRPC4, TRPC5, TRPC6, TRPM2, TRPM5, TRPS1, TRPV2, TRPV6, TSEN15, TSHB, TSKU, TSLIG1, TSPAN15, TSPAN18, TSPAN2, TSPAN4, TTBK2, TTC28, TTC34, TUBB, TUBD1, UBE2Q1, UBE3C, UBXN10, UNC119, UNC79, USP28, UST, UTS2R, VASN, VAV1, VEPH1, VIL1, VIPR1, VKORC1, VPS13B, VPS13D, VPS29, VWA2, VWA8, VWC2, WASF3, WDR31, WDR90, WFDC2, WFDC3, WFIKKN1, WNT2, WNT3, WNT6, WWOX, XDH, XPNPEP2, XRCC1, ZBTB21, ZBTB37, ZBTB39, ZBTB7A, ZEB1, ZEB2, ZFHX4, ZFYVE26, ZIC2, ZMYND10, ZMYND19, ZNF750, ZP1
